Paper: PMC6677164 (part 5 of 5)
Source: Rummagene, which extracts columns of genes from supplementary tables. Genes are given as human symbols even where the study used another organism, and not in the table's order.

Column: NIHMS1532636-supplement-Table_S8.xlsx-MP_all_SNPs-Unnamed_11
Caption: interact with genes that are relevant in the context of their respective disease etiologies (**Supplementary Table 8**)
Genes (640): ABCF3, ACBD6, ACKR1, ACO2, ACSS2, ADCY2, ADGRB1, AFF3, AGBL2, AJUBA, AKTIP, ALCAM, ALMS1, ALOXE3, AMT, AP3B2, APBB2, APEH, APOE, ARAP1, ARFGEF2, ARHGAP15, ARID1B, ARID4A, ARTN, ARVCF, ASB8, ASIC2, ATF7IP, ATP2A1, ATP6V0B, ATXN1L, ATXN2, ATXN2L, ATXN7L2, AUTS2, B4GALT7, BAIAP2, BANK1, BBX, BCL11B, BDNF, BMP2K, BNIP3L, BRD3, BRIP1, BRWD1, BTN1A1, BTN2A2, BTN3A1, BTN3A3, C14orf39, C5orf34, C9orf153, CABCOCO1, CABP1, CACNA1H, CACNB1, CADM2, CADM3, CADPS2, CALN1, CALU, CAMK1D, CAMK2N1, CAMK2N2, CAMKV, CBX5, CC2D1B, CCDC136, CCDC14, CCDC18, CCDC32, CCDC66, CCT7, CD248, CD40, CD47, CDC23, CDC42SE2, CDH22, CDH4, CDH7, CDH8, CDK2AP1, CELF4, CELSR3, CENPW, CEP170, CEP192, CERS2, CHD2, CHL1, CHORDC1, CHST10, CHST8, CILP2, CKAP2L, CKB, CLCN2, CNIH2, CNNM3, CNTN4, CNTNAP2, COG5, COL11A1, COL16A1, COQ8A, CORO1C, CORO7, COX5A, CPD, CPN1, CREB3L1, CRHR1, CRIM1, CSE1L, CSRNP3, CTBP2, CTNNA1, CTNNB1, CTNND1, CTPS1, CTRL, CUL3, CYB561D1, DAB1, DAG1, DBN1, DCAF5, DCLK1, DCP1A, DDN, DDX27, DEDD, DENND4B, DEPDC1B, DEPDC5, DERA, DGCR8, DHX30, DIPK2A, DIS3L, DISP2, DLL4, DMAP1, DMXL2, DNAH1, DNAH11, DNAJA4, DNAJB12, DPP4, DPY19L3, DPYD, DPYSL4, DR1, DRD2, DUSP14, DUSP6, DYNLL1, DYSF, DZIP1L, EDEM3, EEA1, EFNA5, EGR3, EIF4E, EIF4E2, ELOVL7, EPN2, EPRS1, ERBB3, ESYT3, ETF1, ETFBKMT, ETV1, EXD2, EXOC4, FAM167A, FAM219B, FAM43B, FAM53B, FAP, FARP1, FASTKD2, FBXL19, FBXL20, FCHO1, FGF18, FHIP1A, FLNC, FLOT1, FNBP4, FNIP2, FOXO3, FOXO6, FZD6, GABRB1, GAD1, GADD45G, GATAD2A, GATAD2B, GATB, GBX2, GCC1, GCH1, GGNBP2, GJC1, GLCCI1, GMPS, GNAT1, GNPDA2, GOSR1, GPR19, GPR26, GPX1, GRID1, GRIN2A, GRK6, GRM3, GSDME, GSTO1, GTF2I, H1-2, H1-5, H2AC16, H2AZ2, H3C11, H4C12, H4C2, H4C4, HABP4, HAT1, HBEGF, HBP1, HCRTR1, HES7, HFE, HHLA2, HLA-F, HMGCS1, HMGN4, HNRNPD, HS3ST5, HSD17B11, HTR1B, HTT, IER5L, IFNL3, IFT81, IGF2BP1, IGF2BP2, IGSF21, IGSF9B, IKZF4, IL1A, INAVA, INPP5D, IP6K1, IP6K2, IPO13, IPO9, IRAK1BP1, IRF2BP2, ISCA1, IST1, ITGB7, JMJD1C, KANSL1, KCNH3, KCNJ3, KDM4A, KDM4B, KIF20B, KLC1, KLF9, KLHDC8B, KLHL2, KMT2D, KPNA1, KPNA2, KPNB1, KTI12, LARS1, LDB1, LHX5, LMO3, LMX1A, LONRF2, LRRC9, LSM4, LY6H, MACROD1, MAD1L1, MAN2A1, MANEAL, MAP1A, MAP4, MAP9, MAPKAP1, MAPRE3, MAPT, MARS2, MAST3, MBNL2, MCM9, MCTP1, MED15, MEF2C, METTL13, MEX3C, MFAP3L, MGAT3, MICB, MISO1, MIX23, MNT, MOG, MPI, MRM1, MRTFA, MST1, MTCH2, MTF2, MTMR2, MTMR4, MTRFR, MUL1, MXD3, MYBPC3, MYBPHL, MYLK, MYO18A, MYO18B, MYO6, MZF1, NANOS3, NBEAL2, NCAM1, NCKIPSD, NCOA6, NDUFA6, NDUFAF2, NEDD4L, NEGR1, NET1, NF2, NFIC, NFIX, NFS1, NICN1, NIPSNAP1, NKX2-1, NME5, NOL4L, NOTO, NPC1, NPEPPS, NPLOC4, NPM3, NR1D2, NRXN2, NRXN3, NSD1, NTRK2, NUDT17, NUDT9, NUP160, NUPR1, OLFM1, OPA1, OSBP2, OSBPL3, OTOL1, OTX2, PAIP1, PALM, PAM, PAPOLG, PARN, PAX4, PAX5, PCCA, PCGF3, PCIF1, PDE1A, PDE1C, PDE4B, PDIA3, PDIA6, PDK2, PEF1, PELI2, PFDN1, PFKFB2, PFKM, PGBD1, PHACTR1, PHACTR3, PHF2, PHIP, PI4K2B, PIGL, PIK3C2G, PIK3R2, PISD, PITPNM2, PITX3, PKP4, PLEKHM3, PLEKHO1, PLEKHS1, PLTP, PLXNB2, POLR3H, POP5, POU3F2, POU6F2, PPA2, PPIA, PPM1E, PPP1R16A, PPP2R1B, PPP2R2B, PPP6R3, PRDX1, PREX1, PRKAG1, PRKAG2, PRKAR2A, PRKCB, PRKD1, PRMT5, PRPF40B, PRR7, PRRC2C, PSEN1, PSKH1, PSMA5, PSMG1, PTCH1, PTK2, PTPN1, PTPRF, PTPRO, PURA, PURB, RAB11A, RAB11FIP5, RAB3B, RABEP2, RABGAP1L, RAD51, RAI1, RANBP17, RAPGEF4, RAPGEF6, RASD2, RBFOX2, RBL2, RBM23, RBM27, RBM5, RBM6, REEP3, REV1, REXO1, RGS17, RGS6, RHEBL1, RIN1, RMC1, RMDN3, RNF123, RNF216, RNF43, RPP21, RPS19BP1, RPS26, RPUSD2, RSRC2, RTN1, RTN4, RUNX1T1, RXRA, SALL1, SALL3, SATB2, SCAF11, SCAND1, SCG3, SCLY, SCMH1, SCN1A, SCN2A, SDCCAG8, SDK1, SEH1L, SELENOH, SEMA3F, SETD2, SFMBT1, SFN, SGF29, SH2B1, SH3D19, SHISA4, SIK2, SIPA1L3, SIX6, SKIC8, SLC17A3, SLC25A35, SLC26A6, SLC33A1, SLC4A10, SMARCD2, SMDT1, SMG7, SMIM15, SMYD5, SND1, SNRNP200, SNX29, SORT1, SP4, SPATS2L, SPECC1, SPNS1, SPPL2A, SPRED2, SREBF2, ST3GAL3, ST6GAL2, STAB1, STAG1, STAU1, STH, STIMATE, STK38L, STOX2, STRADA, STRIP1, STUM, STX1B, STX4, STXBP1, SUPT16H, SYNRG, SYPL2, SYTL2, TAB1, TBC1D9B, TBCE, TBL1XR1, TBR1, TCERG1L, TCF7L2, TEAD1, TESK2, TET2, TFAP2B, THOC5, THSD7A, TKT, TLK2, TMBIM6, TMED9, TMEM120B, TMEM126A, TMEM127, TMEM160, TMEM163, TMEM170B, TMEM177, TMEM200C, TMEM267, TMIGD1, TMTC4, TNRC6A, TOB2, TP53BP1, TRAF5, TRAIP, TRIM15, TRIM26, TRIM37, TRIOBP, TRPS1, TSFM, TSKU, TSNARE1, TSPAN13, TTC21B, TTC29, TUBB, TUSC2, TUT7, UBE2E1, UBN1, UBR5, UBXN2A, UIMC1, USP28, USP40, VASH2, VAX1, VPS45, VRK2, VWA5A, VWA5B2, WDR55, WDR6, WDR82, WNK2, XPNPEP1, YIPF7, YOD1, ZBTB38, ZC3H7A, ZCCHC8, ZDHHC18, ZDHHC5, ZFYVE9, ZMAT2, ZNF322, ZNF354B, ZNF391, ZNF396, ZNF438, ZNF638, ZNF648, ZNF668, ZNF740, ZNF800, ZNFX1, ZNHIT3, ZSCAN16, ZSCAN31, ZSCAN9

Column: NIHMS1532636-supplement-Table_S8.xlsx-PD_all_SNPs-Unnamed_9
Caption: interact with genes that are relevant in the context of their respective disease etiologies (**Supplementary Table 8**)
Genes (79): ACMSD, ARHGAP27, AS3MT, BCKDK, BIN3, BORCS7, BST1, BTNL2, CA8, CCDC82, CNTN1, CRHR1, CTSB, CYP17A1, DGKQ, DLG2, ELOVL7, FAM47E, GBF1, GCH1, GIN1, GNL3, GPNMB, H2BC13, HLA-DRA, HLA-DRB1, IP6K2, IPCEF1, ITGA8, ITPKB, KANSL1, KAT8, KLHL7, LRRK2, LZTS3, MAP4K4, MAPT, MCCC1, MED13, MMRN1, MX2, NCKIPSD, NDUFAF2, NEK4, NSF, NT5DC2, NUCKS1, OR9Q1, PAM, PBRM1, PLEKHM1, PRKAR2A, RAB25, RAB29, RAI1, SATB1, SH3GL2, SIPA1L2, SLC2A13, SLC41A1, SLC45A3, SLC50A1, SNCA, SPCS1, SPPL2C, SREBF1, STH, STK39, STX1B, STX4, TMEM229B, TOX3, TPM1, TRAPPC2L, UQCC5, VKORC1, WNT3, ZBTB7B, ZNF668

Column: NIHMS1532636-supplement-Table_S8.xlsx-PD_all_SNPs-Unnamed_11
Caption: interact with genes that are relevant in the context of their respective disease etiologies (**Supplementary Table 8**)
Genes (42): ARHGAP27, BIN3, CCDC82, CRHR1, CTSB, CYP17A1, DGKQ, ELOVL7, FAM47E, GCH1, GPNMB, HLA-DRA, IP6K2, ITPKB, KANSL1, KAT8, KLHL7, LRRK2, LZTS3, MAP4K4, MAPT, MCCC1, MMRN1, MX2, NCKIPSD, NEK4, NUCKS1, PAM, PLEKHM1, RAB25, RAB29, RAI1, SH3GL2, SLC45A3, SLC50A1, STH, STK39, STX1B, STX4, TMEM229B, TPM1, ZNF668

Column: NIHMS1532636-supplement-Table_S8.xlsx-SCZ_all_SNPs-Unnamed_9
Caption: interact with genes that are relevant in the context of their respective disease etiologies (**Supplementary Table 8**)
Genes (439): ABCC10, ACKR3, ACP6, ADAM10, ADAMTS16, ADAMTSL4, ADCK1, ADCY1, ADGRV1, AGAP1, AGER, AGPAT1, AKAP6, AKT3, ALMS1, ALPK3, AMBRA1, ANK3, ANKRD23, ANO4, AP3B2, ARC, ARHGEF10L, ARHGEF26, ARL3, AS3MT, ATG13, ATP2B2, ATP6V1E2, ATPAF2, ATXN7, BAG5, BAG6, BAK1, BCL11B, BCL9, BNIP3L, BORCS7, BRD1, BRD2, BRINP2, BTN3A2, BTN3A3, BTNL2, C11orf87, C1orf167, C1orf54, C2orf69, C3orf38, CABLES1, CACNA1C, CACNA1I, CACNA2D2, CACNB2, CALN1, CAND1, CCDC102B, CCDC175, CCDC92, CD46, CDSN, CEACAM21, CENPM, CEP170, CEP41, CHADL, CHRM4, CHRNA2, CHRNA3, CHRNA5, CIART, CLCN3, CLCN6, CLP1, CLSTN3, CLU, CNNM2, CNOT1, CNTN4, COA8, CORO7, CPEB1, CSNK2B, CSTPP1, CTCFL, CTNNA1, CTNND1, CUL3, CWC22, CYB561D2, CYP17A1, CYP26B1, DCAF6, DCP1A, DDR1, DDX28, DGKI, DGKZ, DLG2, DMTF1, DNAAF10, DNAH1, DNAJC19, DOC2A, DOCK4, DPP4, DPYD, DRC3, DRD2, DUS2, DYNC2H1, ECM1, EEF1A2, EFR3B, EHMT2, ELAVL4, EMB, EMX1, EPN2, ESRP2, ETF1, EYS, F2, FABP6, FAM177A1, FAM178B, FAM184A, FAM53C, FANCG, FANCL, FES, FEZ1, FEZF1, FGFR1, FOXO3, FOXP1, FTCDNL1, FURIN, FXR1, FYN, GALNT10, GALNT2, GATAD2A, GHRH, GID4, GIGYF1, GLIS3, GLT8D1, GNB2, GNE, GNG7, GNL3, GPANK1, GPM6A, GRAMD1B, GRB10, GRIA1, GRIK3, GRIN2A, GSDME, GTF2H4, H1-2, H1-5, H2AC14, H2AC15, H2AC16, H2BC12, H2BC13, H2BC14, H2BC15, H3C10, H3C11, H3C3, H4C1, H4C11, H4C12, H4C13, H4C3, HARBI1, HARS1, HARS2, HFE, HHAT, HIRIP3, HLA-A, HLA-B, HLA-C, HLA-DMA, HLA-DQA1, HLA-DQB1, HLA-DRA, HLA-F, HLA-G, HMGN4, HPF1, HS3ST5, HS6ST1, IER3, IGF1, IGSF9B, IL20RB, IMMP2L, IP6K3, ITIH4, JDP2, KALRN, KCNB1, KCNG2, KCTD10, KCTD12, KCTD13, KDM4C, KLC1, L3MBTL2, LAMP5, LEMD2, LETM2, LIN28B, LINGO2, LMO7, LRP4, LRRTM3, LSM1, LTN1, MAD1L1, MAGI2, MAN2A1, MAP3K7CL, MAP7D1, MAU2, MDC1, MDK, MED19, MGAT5, MMP16, MOG, MPHOSPH9, MRPS21, MRTFA, MSI2, MSRA, MTERF4, MTHFR, MTRFR, MUC21, MUC22, MVK, NAB2, NCR3, NDUFAF7, NEK1, NFATC3, NFKB1, NGEF, NKAPL, NLGN1, NMB, NOL4, NOSIP, NOTCH4, NRBF2, NSD3, NT5C2, NT5DC2, NTRK3, OPCML, OR2B6, PAK6, PBRM1, PBX2, PCCB, PCDH7, PCDHA2, PCDHA4, PCDHA6, PCNX1, PDE4B, PEPD, PGBD1, PGM3, PHACTR3, PIK3C2A, PITPNM2, PJA1, PLA2G15, PLCB4, PLCH2, PLCL1, PLEKHA5, PLEKHO1, PNO1, POLQ, POM121L2, POP7, POU5F1, PPP1R13B, PPP1R16B, PPP1R3A, PPP2R2B, PPP3R1, PPT2, PRDM14, PRKD1, PRKD3, PRORP, PROX1, PRR12, PRRC2A, PRRG2, PRRT1, PRSS16, PSCA, PSD3, PSORS1C1, PTBP2, PTPRF, QPCT, RALGAPA2, RALGPS1, RASSF1, RBMS3, REEP2, RELN, RERE, RFESD, RFT1, RGS6, RIMS1, RNF5, ROBO1, RPP21, RPS19BP1, RTN1, S100A10, SATB2, SCAND3, SDCCAG8, SEC11A, SELENOH, SH3RF3, SHMT2, SLAMF1, SLC1A1, SLC32A1, SLC39A8, SLC9B1, SLCO1B3, SLCO6A1, SMIM15, SNAP91, SNORC, SNX19, SNX29, SOX13, SPATA31D1, SPATS2L, SPCS1, SPECC1, SPTLC1, SPTLC2, SRC, SRP54, SRPK2, SRR, STAG1, STT3A, STX2, STXBP5L, SUGP1, SYNE1, SYNGAP1, TAB1, TAC3, TAOK2, TARS2, TBC1D2, TBC1D5, TBXAS1, TCF4, TENM2, THEM4, THOC7, TLCD3B, TLE1, TM6SF2, TMEM219, TMEM243, TMTC1, TMX2, TNFRSF13C, TNIK, TOM1L2, TRAF3IP2, TRANK1, TRAPPC3, TRIM10, TRIM15, TRIM8, TRPM6, TSNARE1, TSPAN18, TUSC3, TWF2, UBD, UBE2D3, UBE3B, UFM1, UXS1, VARS2, VCP, VPS45, VRK2, WDR73, XKR6, YWHAE, ZBED4, ZDHHC2, ZDHHC5, ZFPM2, ZKSCAN3, ZKSCAN4, ZKSCAN8, ZMAT2, ZNF165, ZNF292, ZNF318, ZNF391, ZNF408, ZNF592, ZNF654, ZNF664, ZNF804A, ZNF823, ZSCAN12, ZSCAN2, ZSCAN23, ZSCAN31, ZSCAN9, ZSWIM6

Column: NIHMS1532636-supplement-Table_S8.xlsx-SCZ_all_SNPs-Unnamed_11
Caption: interact with genes that are relevant in the context of their respective disease etiologies (**Supplementary Table 8**)
Genes (201): ABCC10, ADAM10, ADCK1, ADCY1, AGAP1, AGER, ALMS1, AMBRA1, ANK3, AP3B2, ARC, ATPAF2, BAG6, BNIP3L, BRD2, BTN3A3, C1orf167, C2orf69, CABLES1, CACNA2D2, CACNB2, CALN1, CCDC175, CCDC92, CEACAM21, CENPM, CEP41, CHRNA2, CHRNA3, CLCN3, CLCN6, CNNM2, CNNM3, CNOT1, CNTN4, CPEB1, CSTPP1, CTNND1, CUL3, CWC22, CYP17A1, DCAF6, DDR1, DGKI, DGKZ, DLG2, DMTF1, DNAH1, DOC2A, DOCK4, DRC3, DRD2, DUS2, ECM1, EEF1A2, ELAVL4, EMB, EPN2, ETF1, F2, FAM177A1, FAM178B, FAM184A, FANCG, FEZ1, FEZF1, FGFR1, FOXO3, FTCDNL1, FYN, GALNT10, GATAD2A, GID4, GNG7, GRAMD1B, GSDME, H1-5, H2AC16, H3C11, H4C12, HFE, HHAT, HLA-C, HLA-DQA1, HLA-DQB1, HLA-DRA, HMGN4, HS3ST5, IGF1, IGSF9B, IP6K3, KCNG2, KCTD10, KCTD13, LEMD2, LETM2, LMO7, LTN1, MAD1L1, MAN2A1, MAP3K7CL, MAP7D1, MAU2, MOG, MPHOSPH9, MRTFA, MTERF4, MTHFR, MUC21, NDUFAF7, NFATC3, NFKB1, NGEF, NOL4, NOTCH4, NRBF2, NSD3, NT5C2, PCDHA2, PCDHA3, PCDHA4, PCNX1, PEPD, PGBD1, PHACTR3, PIK3C2A, PITPNM2, PLCH2, PLEKHO1, POP7, POU5F1, PPP1R13B, PPP1R16B, PPP2R2B, PPP3R1, PRKD3, PRR12, PSCA, PTBP2, RALGPS1, RASSF1, REEP2, RERE, RFESD, RFT1, RGS6, SATB2, SDCCAG8, SEC11A, SELENOH, SLAMF1, SLC32A1, SLC9B1, SLCO6A1, SNAP91, SNORC, SPATS2L, SPECC1, SRC, SRP54, SRPK2, STT3A, STX2, STXBP5L, SUGP1, SYNE1, TAB1, TAOK2, TARS2, TCF4, THEM4, THOC7, TM6SF2, TMEM219, TMEM243, TMTC1, TRIM15, UBE2D3, UBE3B, UXS1, VCP, VPS45, VRK2, YWHAE, ZDHHC5, ZKSCAN4, ZKSCAN8, ZMAT2, ZNF165, ZNF292, ZNF318, ZNF391, ZNF654, ZNF664, ZNF823, ZSCAN12, ZSCAN2, ZSCAN23, ZSCAN31, ZSCAN9, ZSWIM6

Column: NIHMS1532636-supplement-Table_S8.xlsx-UD_all_SNPs-Unnamed_9
Caption: interact with genes that are relevant in the context of their respective disease etiologies (**Supplementary Table 8**)
Genes (195): ABT1, ADAMTS16, ADAMTS6, ADCYAP1R1, AK9, AKR1E2, AMPD3, ANK3, ANKRD27, ASTN1, ATP5MG, AUTS2, B3GLCT, BAG6, BHLHE41, BTN3A3, C4orf33, CACNA1C, CACNA2D1, CACNB2, CBX4, CCDC88C, CDH4, CDSN, CELF4, CHD6, CHD7, CNNM2, CNR1, CNTNAP5, COA8, CORT, CRB1, CRTAP, CTTNBP2, CYP2C19, CYP2C9, CYP2D6, DCDC1, DCDC2, DCLK2, DDO, DDR1, DENND1B, DLST, DNAJC12, DOCK4, DPT, DRD2, DYNLT5, EGFLAM, ENOX1, EP300, ESR2, ESRRG, EYS, FAT1, FEM1B, FHIT, GBP1, GBP2, GRIK3, GSDME, H1-5, H2AC1, H2AC14, H2AC15, H2AC16, H2BC13, H2BC14, H2BC15, H3C11, H4C11, H4C12, H4C13, HEPHL1, HLA-E, IER3, IGSF6, IZUMO3, JCAD, KCTD12, KCTD15, KLC1, L3MBTL2, LIN28B, LINGO2, LPGAT1, LPIN3, LRFN5, MAD1L1, MEF2C, METTL9, MICAL1, MLF1, MLN, MRPL46, MSRA, MTERF4, MTMR12, MUC22, NBAS, NDUFA6, NEGR1, NKAPL, NOX4, NR4A2, NT5C2, OLFM4, OR10C1, OR13F1, OR2B6, OR2W1, OSTM1, PAX5, PAX6, PCDHA2, PCDHA4, PCDHA6, PCLO, PGBD1, PLCB1, PLCG1, PLEKHA5, PLEKHM1, PLXNC1, PMFBP1, POGZ, PROM1, PSMB4, PSORS1C1, RARRES2, RBFOX1, RBMS1, RCN1, RERE, RFESD, RHBDL2, RPP21, RSRC1, RTN4, SCAND3, SGIP1, SHISA9, SIRT1, SKIC2, SLC12A5, SLC6A15, SORCS3, SOX5, SPINK4, SPPL3, SPRY2, STAC, STT3A, SYNE1, SYNE2, TCAIM, TCF4, TENM2, TMEM106B, TMEM150B, TMEM161B, TOP1, TOPAZ1, TRIM15, TRIM27, TUBB, TUSC3, TXNRD1, TYR, UBD, UNC13D, USH2A, UTRN, VARS2, VRK2, VSTM5, XKR6, YEATS4, ZBTB24, ZFPM2, ZHX3, ZKSCAN3, ZKSCAN4, ZKSCAN8, ZNF165, ZNF184, ZNF311, ZNF391, ZSCAN12, ZSCAN16, ZSCAN23, ZSCAN31, ZSCAN9

Column: NIHMS1532636-supplement-Table_S8.xlsx-UD_all_SNPs-Unnamed_11
Caption: interact with genes that are relevant in the context of their respective disease etiologies (**Supplementary Table 8**)
Genes (90): ANK3, ANKRD27, BAG6, BHLHE41, BTN3A3, CCDC88C, CDH4, CELF4, CHD7, CNNM2, CRB1, CRTAP, CTTNBP2, DCDC1, DDR1, DENND1B, DLST, DNAJC12, DOCK4, DPT, DRD2, DYNLT5, EGFLAM, FAT1, GBP1, GSDME, H1-5, H2AC16, H3C11, H4C12, JCAD, KLC1, LPGAT1, LPIN3, MEF2C, METTL9, MICAL1, MSRA, MTERF4, MTMR12, MUC22, NDUFA6, NT5C2, OSTM1, PAX5, PCDHA2, PCDHA3, PCDHA4, PCLO, PGBD1, PLCG1, PLEKHM1, PMFBP1, POGZ, PROM1, PSMB4, RARRES2, RERE, RFESD, RHBDL2, RSRC1, RTN4, SIRT1, SPINK4, SPPL3, STT3A, SYNE1, SYNE2, TCAIM, TCF4, TMEM106B, TMEM150B, TMEM161B, TOPAZ1, TRIM15, TRIM27, TUBB, UNC13D, VRK2, YEATS4, ZBTB24, ZKSCAN4, ZNF184, ZNF311, ZNF391, ZSCAN12, ZSCAN16, ZSCAN23, ZSCAN31, ZSCAN9

Column: NIHMS1532636-supplement-Table_S5.xlsx-positive_elements-Unnamed_6
Caption: target genes for each enhancer element using our chromatin interactions and open chromatin peaks (**Supplementary Table 5**)
Genes (329): A2ML1, ABCA4, ACVR1, AGAP3, AKIP1, ALPK1, ANAPC13, ANP32A, APOBEC2, ARHGAP10, ARID1A, ARID3B, ARSI, ASS1, ATOH8, B3GNT8, BACH2, BCAN, BCAR1, BCL11A, BEND4, BLM, BMF, BOC, BRF2, BTBD9, BTRC, C1orf198, CASZ1, CBFA2T2, CBX7, CCDC146, CCDC85C, CDC6, CDH16, CDH17, CDK15, CDK5RAP3, CDKL1, CDKN2B, CDON, CDRT4, CELSR1, CELSR2, CFAP161, CFAP20, CHD9, CIROZ, COPZ2, COX4I2, CSNK1A1, CSRP3, CTCFL, CTDSPL, CTIF, CXXC5, CYFIP2, CYTH1, DCANP1, DEFB136, DENND1A, DISC1, DLG5, DLX6, DMRT3, DMTN, DSP, DUSP1, DUSP10, DUSP29, DYNC1I1, EBF1, EBF4, EDARADD, EFCAB8, EFNA1, EMX2, EN2, EPB41, ERCC1, ERI3, ETFA, EVX1, EVX2, FAT4, FBXW7, FEZF2, FGF17, FGF8, FGFR1, FGG, FOXE1, FOXG1, FOXP1, FOXP2, FOXP4, FRMD4A, FTO, FZD1, GARRE1, GAS1, GATA4, GBX2, GJA5, GNAO1, GNG2, GPD2, GPR4, GPRIN2, GPX3, GSX2, GYG1, HAAO, HAND2, HAT1, HDAC11, HHAT, HLF, HOPX, HOXC11, HOXC5, ID1, IFT43, IGF1R, IGF2BP2, IGF2R, IGFBPL1, IKZF3, IMMP1L, INPP5A, IQGAP1, IQSEC1, IRF6, IRX3, ITGA9, ITGB3, ITPK1, JPH2, KALRN, KATNIP, KCNE1, KCNE2, KCNG2, KCNH2, KCNQ1, KCNS2, KIAA0232, KIF21A, KIRREL1, KLF13, LAMB1, LDB3, LMNA, LMO2, LMO4, LRAT, LRIG1, LRRC58, MAGEF1, MAML3, MAP3K3, MAPKAPK3, MASP1, MECOM, MERTK, MFSD1, MICAL2, MICAL3, MIDEAS, MMP2, MRGPRX2, MRM1, MRPL23, MSX1, MT1HL1, MTCL1, MVB12B, MYEOV, MYH6, MYH7, MYL2, MYO18B, NCKAP5L, NCOR2, NDFIP1, NDST1, NEDD4, NEUROD6, NEUROG2, NEUROG3, NFIA, NKX2-2, NOL4L, NPM3, NPPA, NUAK2, NUP214, OLIG1, OR9Q1, OTP, OTX1, PAH, PAQR8, PARVB, PAX6, PAX7, PDIK1L, PDK4, PDLIM4, PEMT, PHC2, PHF7, PIK3C2B, PIP4K2A, PIPOX, PLEKHA6, PLEKHA7, PMPCB, PNMT, POLR1A, POLR2F, POU3F3, PPP1R3C, PRDM12, PRDM16, PRKAA2, PRKAG2, PRR23E, PSMG4, PTCH1, PTK7, PTMA, RAD51B, RAG2, RALGAPA2, RASA3, RBM33, RBM38, RBPMS, RCAN1, RCOR1, RET, RGS6, RHOBTB2, RIPOR3, RNF216, RREB1, RUBCN, SCN10A, SCN5A, SDK2, SEM1, SEMA5B, SHISAL2A, SIX1, SLC14A2, SLC18A2, SLC22A23, SLC25A13, SLC34A1, SLC39A11, SMAD6, SMG6, SMNDC1, SNTA1, SORL1, SOX12, SOX6, SOX9, SPATA13, SPC24, SPEG, SPR, SRC, SRGAP3, SRP9, SSBP3, SSPN, STX18, TANC1, TBCA, TBX1, TBX15, TBX3, TCF7L1, TCF7L2, TCP11, TEAD1, TEAD3, TFAP2D, TG, TGIF2, TIMP3, TLE1, TLE3, TMEM127, TMEM235, TMEM39B, TMEM92, TNIK, TOX3, TPM1, TRAK1, TRAPPC9, TSPAN14, TSPAN17, TSPAN18, TTC7A, TUBA1C, TUBGCP2, UBC, UNCX, VCL, VIPR2, WDR86, WEE1, WFS1, WNT5A, XPO7, XXYLT1, YDJC, ZFAND5, ZFHX4, ZFP36L2, ZFPM2, ZIC4, ZNF407, ZNF503, ZNF536

Column: NIHMS1532636-supplement-Table_S5.xlsx-positive_elements-Unnamed_8
Caption: target genes for each enhancer element using our chromatin interactions and open chromatin peaks (**Supplementary Table 5**)
Genes (126): A2ML1, ABCA4, AGAP3, ALPK1, APOBEC2, ARID1A, ARID3B, ASS1, ATOH8, BACH2, BCAR1, BCL11A, BEND4, CASZ1, CBX7, CCDC146, CCDC85C, CDC6, CDKL1, CDRT4, CELSR1, CELSR2, CFAP161, CSRP3, CXXC5, CYFIP2, CYTH1, DISC1, DLX6, DMRT3, DSP, DUSP1, DUSP10, EFCAB8, EPB41, ERCC1, ERI3, EVX1, EVX2, FEZF2, FGG, FOXP2, FRMD4A, GBX2, GNG2, GPRIN2, GSX2, GYG1, HAT1, HLF, HOXC11, IGFBPL1, IRX3, ITGB3, KALRN, KATNIP, KCNE1, KCNH2, KCNQ1, KCNS2, KIAA0232, LAMB1, LDLR, LMO4, MASP1, MICAL2, MICAL3, MIDEAS, MMP2, MSX1, MT1HL1, MVB12B, MYH6, MYH7, MYL2, NCKAP5L, NEUROG2, NEUROG3, NKX2-2, NPM3, NPPA, PAX6, PAX7, PDLIM4, PHC2, PIK3C2B, PIP4K2A, PLEKHA6, PMPCB, POU3F3, PRDM12, PTCH1, RCAN1, RET, RIPOR3, SCN5A, SEMA3G, SEMA5B, SIX1, SLC34A1, SOX12, SOX9, SPR, SRC, SSBP3, TBX1, TBX3, TFAP2D, TG, TIMP3, TLE3, TMEM127, TNIK, TPM1, TSPAN14, TSPAN17, UNCX, VIPR2, WDR86, WFS1, WNT5A, XPO7, ZFAND5, ZFHX4, ZFP36L2, ZFPM2

Column: NIHMS1532636-supplement-Table_S9.xlsx-ADHD_terms-Unnamed_4
Caption: amyloid beta formation, interferon beta production, and cranial nerve development (Supplementary Fig. 6 and **Supplementary Table 9**)
Genes (28): AK8, ARL3, ARTN, ASCC2, B3GNT7, CALHM1, CCDC78, CHEK1, CIAO3, CYP17A1, DNAAF1, DPH2, EMP2, FEZ1, GTF3C4, KDM4A, MAP10, NT5C2, NUCLEOLIN, PTPRF, PUS3, RHOT2, SFMBT1, SLC45A1, STUB1, SYNE1, TAX1BP3, TRIM32

Column: NIHMS1532636-supplement-Table_S9.xlsx-ALS_terms-Unnamed_4
Caption: amyloid beta formation, interferon beta production, and cranial nerve development (Supplementary Fig. 6 and **Supplementary Table 9**)
Genes (36): ALDH3A2, ALDOC, CEP250, CPNE1, EDEM2, EIF6, GDF5, GGT5, IDE, INPP5B, LAMA3, MAP1S, MAPK7, MEAF6, MFAP4, MOBP, NCOR1, NFS1, NSMCE2, PIGS, PTPRN, RP1L1, RPSA, SLC46A1, SPAG5, SUSD2, THBD, TIAM1, TMBIM1, TRIB1, TRPM2, TTLL4, UNC119, UQCC1, VIL1, WNT6

Column: NIHMS1532636-supplement-Table_S9.xlsx-EP_terms-Unnamed_4
Caption: amyloid beta formation, interferon beta production, and cranial nerve development (Supplementary Fig. 6 and **Supplementary Table 9**)
Genes (14): ABRA, CALCOCO2, CAMSAP2, CDK5RAP3, HOXB8, IFNA5, IFT140, KIF14, MAPK8IP3, MMP1, MTAP, NEO1, NFE2L1, TMEM14A

Column: NIHMS1532636-supplement-Table_S9.xlsx-FTD_terms-Unnamed_4
Caption: amyloid beta formation, interferon beta production, and cranial nerve development (Supplementary Fig. 6 and **Supplementary Table 9**)
Genes (12): ACTG1, C1GALT1, FSCN2, MIOS, MTSS1, NDUFB9, NSMCE2, RAB38, RPA3, SQLE, TATDN1, TRIB1
